Paper: PMC8056463
Source: Rummagene, which extracts columns of genes from supplementary tables. Genes are given as human symbols even where the study used another organism, and not in the table's order.

Column: mv-v27-161.nxml--Gene
Caption: CFX96 real-time PCR System (Bio-Rad, Madrid, Spain) and using the specific primers summarized in **Table 1**  Primers used for real-time PCRNOX1NOX2NOX4p22phoxp47phoxSODGSH-RedGSH-PxGAPDH
Genes (7): GAPDH, CYBB, SOD1, NCF1, CYBA, NOX4, NOX1
